Paper: PMC6599129
Gene lists read by software from the paper's tables and supplementary files (Rummagene). Names were converted to human gene symbols, whatever the organism studied; row order is not kept.

Column: pone.0219013.s011.xls-sheet1-Unnamed_10
Caption: genes were significantly up-regulated, and 352 genes were significantly down-regulated in the AAAD group (**S1 File**)  circRNA-miRNA-mRNA network.Differentially expressed circRNAs, miRs and mRNAs were analyzed together to construct circRNA-miRNA-mRNA interaction network.(XLS)  Click here for additional data file
Genes (671): A4GALT ABCA3 ABCC3 ABCG2 ABL2 ABLIM1 ABO ACE ACTC1 ACTN4 ACVR1B ACVRL1 ADAMTS17 ADAMTS3 ADARB2 ADCY1 ADCYAP1R1 ADD2 ADGRD1 ADGRE2 ADGRF5 ADGRG6 ADM2 ADORA2B ADPRHL1 ADRA1A ADRA1D AJUBA AK4 AKAP3 AKAP5 ALDH1A3 ALDH5A1 ANGPTL2 ANKRD22 ANO2 ANO7 ANPEP APCDD1L APLN APOC1 APOL2 APOL4 AQP9 ARHGAP39 ARHGEF15 ARK2C ARMC9 ASAP3 ASPHD2 ASPNAT ASS1 ATG9B ATP1B2 ATP2B2 ATP6V0E2 AVPR1A B4GALT1 B4GALT5 BATF2 BCL3 BCL6 BCR BEAN1 BEND3 BIRC3 BIRC5 BMAL2 BMP3 BMP6 BMP8B BRSK2 C10orf71 C14orf132 C14orf180 C17orf100 C19orf73 C1GALT1 C1QTNF1 C1QTNF7 C1QTNF9 C1orf116 C2CD4A C3orf70 C6orf132 CA12 CA13 CABLES1 CACNA1G CACNA1I CALB2 CARNS1 CASKIN1 CBARP CBFA2T3 CBLN2 CBX2 CCDC141 CCDC180 CCDC184 CCDC85A CCL18 CCNE1 CCR1 CD34 CD68 CD69 CD82 CDC42EP4 CDH5 CDHR5 CDK15 CDK18 CDK2 CDKN1A CDT1 CEBPD CEMIP2 CENPU CFAP300 CHADL CHRDL1 CHRM3 CHRNE CHST3 CHSY1 CIDEC CLCF1 CLEC3B CLEC5A CLIC2 CLIC5 CLSPN CLSTN2 CNTFR CNTNAP1 COLGALT2 CPLX3 CPNE6 CREB5 CRIP2 CSF3 CSNK1G2 CSRP1 CSTF2T CTSL CXCL6 CXXC4 CYBC1 CYGB CYP19A1 CYP1A1 CYP4F3 DACT1 DCLK1 DDIT4 DDN DEPP1 DGKG DIO2 DIO3 DIPK2B DNAAF19 DNM1 DOK7 DRP2 DTX1 DUOX2 DUSP4 E2F3 EBF2 EBF3 EDA EEF1A2 EFCC1 EFHD1 EIF4A1 EIF4EBP1 EIF5AL1 ELL2 ELOVL2 ELOVL7 EMID1 ENDOU ENTPD1 ENTPD7 EPB41L4B EPG5 EPHA3 EPHA5 EPHA7 EPHB1 EPHB3 EPOP ERFE ERN1 ESR1 F8 FABP3 FAIM2 FAM117A FAM167A FAM180B FAM43A FAM89A FBXO32 FCRL6 FGD5 FGF5 FGR FIGNL2 FKBP5 FLOT2 FLT1 FLT4 FMN1 FNDC5 FOSL2 FOXF1 FOXL1 FRAS1 FRMD5 FRZB FUT1 FXYD6 GABRA2 GABRR2 GADD45B GALNT16 GAPDH GBP4 GDF5 GFRA1 GGT5 GIMAP6 GINS4 GIPC3 GJD3 GLDN GLIS1 GLIS3 GLUL GNB4 GNPNAT1 GPC3 GPD1 GPD1L GPER1 GPLD1 GPRC5B GREM2 GRIA1 GRIK3 GRIN2A GRIP2 GTSE1 GUCY1A2 HAND2 HCAR3 HEG1 HEY1 HIC1 HILPDA HIPK2 HK2 HLA-DOA HLA-DQA2 HLF HMCN2 HMGA1 HMGA2 HOGA1 HOXB3 HOXC6 HRH1 HRH2 HSPA12B HTR1F HTRA3 HUNK HYAL1 IER3 IER5L IFI27 IGF1 IGF2 IGFBP3 IKBKE IKZF4 IL15RA IL1A IL1R1 IL4R IMPG2 IP6K3 IQSEC3 IRF4 ISLR ITGA2 ITGA2B ITGA5 ITGB3 ITGB4 ITIH5 ITPKC JPH4 KANK4 KBTBD8 KCNA1 KCNA6 KCNH2 KCNJ12 KCNJ5 KCNK5 KCNMA1 KCNN3 KDM6B KIAA1549L KLHL25 KRT14 L1CAM L1TD1 LAPTM5 LBH LCN10 LDLR LEP LHFPL2 LIF LILRA6 LINGO1 LIPG LOC102723996 LOXL2 LPCAT1 LPCAT3 LRAT LRP8 LRRC2 LRRTM2 LURAP1 LYPD1 M1AP MACF1 MAD2L2 MAFB MAGIX MARCHF3 MARCHF4 MATCAP1 MATR3 MCEMP1 MCHR1 MEDAG MEOX1 METTL1 MFAP2 MFRP MGAT3 MGLL MICAL2 MID1IP1 MIDN MIXL1 MLKL MMP14 MMP16 MMP19 MN1 MNMIP1 MOXD1 MPP7 MPV17L2 MPZ MRAP2 MRGPRF MRTO4 MT1H MT3 MTFP1 MYBL2 MYH10 MYO3A MYOCD MZB1 NALF2 NAV1 NAV3 NDRG1 NEBL NEGR1 NEK6 NIBAN2 NIPAL1 NKD2 NKX3-1 NLGN3 NMNAT2 NMUR1 NOCT NOD2 NOS1 NOVA2 NPR1 NPR3 NR1D2 NR2E3 NR5A2 NRARP NRIP3 NRN1 NSG1 NT5DC3 NTRK2 NUAK1 NUDT15 NXN NXPH4 OAF OGDHL OLFM4 OLFML1 OLFML3 ORC1 P2RY10 PAICS PAK5 PALM PANX1 PCBP3 PCDH12 PCDH19 PCSK2 PCYT2 PDGFRA PDLIM7 PDZK1IP1 PECAM1 PER3 PGF PGK1 PHC2 PHKG1 PHLDA1 PHLDA2 PHYHIP PI15 PI16 PIMREG PKP1 PLA2G2A PLEKHG4B PLIN4 PLLP PLP1 PLSCR3 PNMA2 PNMA8A PNMA8B PNP PNPLA1 PODXL2 POLR1G POLR2H POLR2J2 POP1 POR PPARGC1A PPDPFL PPM1H PPP1R16B PPP1R18 PPP2R2B PRG4 PRICKLE1 PROCR PRODH PRRT2 PSTPIP2 PTGDR PTGES PTGS1 PTPN1 RAB9B RALGPS1 RAMP2 RAMP3 RAPGEF5 RASD1 RASEF RASGEF1A RASGEF1C RASGRF1 RASSF5 RASSF6 RBM24 RBPMS2 RCAN2 RCAN3 RELT RFFL RGS11 RGS16 RGS2 RHEBL1 RHOBTB1 RIMS4 RND1 RNF141 RNF144A RNF24 RNF43 ROBO4 ROR2 RPF2 RRM2 RRP12 RSPO1 RSPO2 RTN4R RTN4RL1 RXRG S100A3 SAA2 SBNO2 SBSPON SCARF1 SCN2B SCN3A SCN9A SDS SEC14L2 SEC16B SEMA3A SEMA3C SEMA4B SEMA5B SERPINA1 SERPINB1 SERPINB8 SERPINE1 SFRP1 SHANK3 SHC1 SHISA9 SHMT2 SLC11A1 SLC16A12 SLC16A3 SLC1A3 SLC24A4 SLC25A10 SLC2A1 SLC2A14 SLC39A14 SLC43A2 SLC43A3 SLC50A1 SLC60A1 SLC6A6 SLC6A8 SLC6A9 SLC7A5 SLCO2A1 SLIT3 SLITRK1 SLITRK5 SMIM3 SNCG SOAT1 SOX10 SOX4 SOX6 SPIC SPOCK1 SPON2 SPRY4 SRGAP3 SRL SRRM4 ST14 ST3GAL1 ST6GALNAC5 STAC2 STEAP3 STON1-GTF2A1L STRA6 STUM STX6 SUSD6 SV2B SYNC SYNGAP1 SYT2 SYT6 TAL1 TAMALIN TANC2 TBC1D3F TEAD2 TEAD4 TEF TENT5A TET3 TGM2 TGM3 THBD THRSP THTPA THY1 TIFA TIMELESS TIMP3 TINAGL1 TKTL1 TLCD2 TLDC2 TLE2 TLR5 TMEM119 TMEM150C TMEM158 TMEM178B TMEM255A TMEM39B TMEM81 TMOD2 TNC TNFRSF19 TNFSF8 TNIP2 TPI1 TPM1 TRAF1 TRAF3IP2 TRARG1 TREM1 TRIL TRIM29 TRIM55 TRIM9 TRIOBP TRMT9B TRPC6 TRPM3 TSHZ2 TSLP TSPAN11 TSPAN18 TUBB3 TULP4 TUSC1 TXNDC2 UBAP1 UBASH3B UGDH VANGL2 VDR VEGFA VWA1 WBP1L WNT11 WNT5A WTIP YARS1 YBX3 ZBTB42 ZBTB46 ZDHHC9 ZFP36L2 ZNF395
